Paper: PMC11551815
Source: Rummagene, which extracts columns of genes from supplementary tables. Genes are given as human symbols even where the study used another organism, and not in the table's order.

Column: PIN-73-198-s006.xlsx-Sheet1-Unnamed_1
Genes (20): AKT2 BAP1 AMER1 APC BRIP1 ABL1 BCL6 ATM AKT1 ARID1A BRCA1 BRAF ATRX ALK BCOR AR ARID2 BRCA2 BTK ASXL1

Column: PIN-73-198-s006.xlsx-Sheet1-Unnamed_2
Genes (20): CHEK2 DDB2 CTNNB1 CD79B CBLB CD79A CBL CDK4 DAXX CDH1 CSF1R CDK12 CARD11 CDKN2A CIC BUB1B CREBBP CYLD CDC73 CRLF2

Column: PIN-73-198-s006.xlsx-Sheet1-Unnamed_3
Genes (20): ERBB2 EGFR FBXO11 FANCD2 TENT5C FAS ESR1 DNMT3A ERBB3 FANCA ERBB4 FBXW7 DICER1 FANCE EPCAM ECT2L EZH2 DDR2 EP300 ERCC5

Column: PIN-73-198-s006.xlsx-Sheet1-Unnamed_4
Genes (20): FLT3 H3-3A GPC3 GATA3 GATA1 GRIN2A HSPH1 FUBP1 GATA2 FGFR3 GNAS IDH1 FLCN FGFR2 GNA11 GNAQ HRAS HNF1A H3C2 FH

Column: PIN-73-198-s006.xlsx-Sheet1-Unnamed_5
Genes (20): IKZF1 MED12 MAP4K3 MDM2 IDH2 JAK2 IL7R KLF6 KDR MAP2K2 MAP2K1 KIT JAK1 IL6ST KRAS JAK3 MAP2K4 KDM6A MAP3K1 KMT2D

Column: PIN-73-198-s006.xlsx-Sheet1-Unnamed_6
Genes (20): MLH1 NF1 MUTYH NF2 MET NFE2L2 MYC PALB2 MYD88 NOTCH1 PBRM1 NRAS MEN1 PAX5 MSH2 NPM1 MSH6 NFKBIA NOTCH2 MTOR

Column: PIN-73-198-s006.xlsx-Sheet1-Unnamed_7
Genes (20): ROS1 PDGFRA SLC7A8 RET PRDM1 PHF6 PIK3R1 SMAD4 PTEN SETD2 RB1 SF3B1 RAC1 SDHB PMS2 PPP2R1A PIK3CA PTPN11 PRKAR1A PTCH1

Column: PIN-73-198-s006.xlsx-Sheet1-Unnamed_8
Genes (20): SMO U2AF1 TERT SMARCB1 SRC VHL TSC1 WT1 SUFU SPOP TP53 SMARCA4 TNFAIP3 TNFRSF14 TSHR ZRSR2 STK11 TSC2 ZNF2 XPC
